Paper: PMC4227574
Gene lists read by software from the paper's tables and supplementary files (Rummagene). Names were converted to human gene symbols, whatever the organism studied; row order is not kept.

Column: supp_ciu641_ciu641supp.doc-2-; supp_ciu641_ciu641supp.doc-3-; supp_ciu641_ciu641supp.doc-4-; supp_ciu641_ciu641supp.doc-5-A_TBM-IRIS_n_16; supp_ciu641_ciu641supp.doc-6-B_TBM-non-IRIS_n_18; and 1 more
Caption: Supplementary Data
Genes (18): MMP7, IL6, MMP9, MMP10, IL18, C5, IL17A, TIMP1, IL10, IL22, MMP3, CCL3, MMP2, CCL2, TNF, CXCL8, CCL4, CXCL10
